Source: Rummagene, which extracts columns of genes from supplementary tables. Genes are given as human symbols even where the study used another organism, and not in the table's order.

Genes (9): FABP4, GAPDH, COL10A1, PPARG, COMP, LPL, SOX9, COL2A1, COL1A2
Column: v1.xml-Table_1-Gene

Paper: PMC2814161
